Source: Rummagene, which extracts columns of genes from supplementary tables. Genes are given as human symbols even where the study used another organism, and not in the table's order.

Genes (1580): AKR1C3, RBM5, AMPD2, EIF4EBP2, CTBP2, MS4A7, NUP85, GSDMB, NIT1, MCM3AP, TRIAP1, PDCD6IP, ARID1B, EEF1B2, ATP6V1C1, POP7, SIRT3, ID3, MYO15B, CAMK2G, ZMIZ2, CLCN6, ZNF622, TP53BP1, ZNF439, TNPO2, GPD2, TMC8, ATP2A3, DOK3, NOTCH1, DHX34, ZAP70, HNRNPH2, ESPL1, EXOSC10, CLASRP, ACCS, TFEC, MBD1, CBFA2T3, FBXW8, KIAA0930, DIAPH1, HNRNPA2B1, DPM1, FBRSL1, ZNF275, FBXW7, OGT, GOLGA1, SNAI1, ZNF169, GIT2, PDE1B, MNT, ST3GAL4, CLSTN1, TPP1, TCEAL8, MBD6, DENND4B, VRK1, ZMYND8, DENND1C, ADM, TSC1, CIC, BRD4, CRHBP, TRIP4, GPC6, TNRC18, C2CD3, PEMT, UBE3B, GSE1, PROSER1, RBCK1, SLC25A42, BBS10, DVL3, SH3TC1, ZNF76, RAB3GAP2, SIN3B, TCEAL3, FAH, RAB9A, LRCH3, KRIT1, MLLT3, STAT6, VIPAS39, SLC27A1, IL1RAP, PMF1, TAPBPL, ERICH1, C1orf159, TMED2, NCDN, BTN3A1, SLC17A9, CUL9, ANKRD10, FAM78A, PACS1, UPF2, MAGOH, AHCYL2, C1orf122, MTX1, ZNF333, SLC9A8, EIF3E, ZNF789, ORMDL1, PRKAB2, ABHD4, GON4L, TCF25, NCOR2, RNF144A, IFFO1, TOMM22, FMO5, BTN3A2, KMT2D, STC2, UBP1, RNF111, NUMA1, VPS16, MMGT1, SUMO1, ZBTB40, MBD4, ATPAF2, GOLGA8B, ING4, TSPYL2, NPY, PET100, ARHGAP1, STK40, MADD, MRPL11, UBA3, EPG5, UQCC1, ZMAT1, NBEAL2, TOM1L2, LPCAT3, BTBD19, AGK, USP21, CRYZL1, ABHD3, NPIPB3, MAEA, GAL3ST4, SLC4A7, METAP1, ZMYM3, HIF1AN, SUOX, RCOR3, DNM2, ACAP3, SUB1, CROCC, PURB, WASF2, STK11IP, NFYC, SNAP23, SEC24C, NUP160, DIP2A, ZC3H4, MAT2A, TAB3, SCRIB, PHC3, DMAP1, CENPT, TTC31, ESRRA, NPIPB4, RNF123, ENDOD1, SLC12A9, ABCC1, TMEM131, SPEN, ARFGAP1, METTL17, KLRF2, CYYR1, UBA7, COX6A1, PHIP, MFNG, KLHDC4, HEATR5B, ITFG2, TMEM260, RER1, EIF3F, ELMOD3, WDR6, DNHD1, RAP1GAP2, ATG2B, CLEC9A, CPSF4, PAK1, ARRDC1, DPY19L3, POMGNT1, BAALC, PRRC2A, SNX3, DGKQ, PIK3CD, DDX17, SETD5, PBX2, MED22, TELO2, BRAT1, ZNF219, RERE, TMEM129, DICER1, MAST2, ETV6, USP20, EZH1, TSPYL1, GADD45GIP1, ANKIB1, LPCAT4, ZNF528, TMEM234, ENGASE, ULK3, CLCN7, PCIF1, DPM3, SAXO6, TRMT112, NAB1, AHDC1, TMEM63A, SCAND1, QTGAL, OSBPL7, PRAM1, ZNF397, NUDCD3, COX7A2, CCAR1, CDK19, PGS1, NDUFS5, INPP5B, EHMT2, NUTF2, VMO1, SNRPG, CBX7, MGRN1, FAN1, PARVG, TMEM181, NPM1, CCDC78, GPD1L, SDC2, SHANK3, TRMT2A, PI4KB, CAMKK1, PHYKPL, NEURL4, TNFRSF14, FASTKD4, ZC3H11A, UBE2G2, EME2, SUPT7L, CIITA, SLC37A4, IRF5, ACAD8, DNAJB9, COX20, GTF2B, PGF, CAMK1D, DPH1, ATN1, OSER1, IDH1, LZTS2, NUDT22, ZNF862, CCDC82, CIAO1, ACAD10, NRROS, UQCRFS1, FOXRED1, IPO9, DMXL2, EIF3G, SH3GLB2, NFATC2IP, UCP2, CRELD1, ATP11A, NDUFA6, COIL, SMS, FBXL6, HNRNPD, AHCYL1, VPS41, PLAUR, LRRC61, TYK2, AKT1S1, FAM120A, STX7, FAM171A1, TEX10, TMEM42, RASGRP3, TRAF3IP3, DYNLT3, PIGF, MRPL36, NRXN2, GRPEL1, ANAPC2, PLVAP, TSC2, KLC1, FNDC3A, SIDT2, ST18, CYBRD1, USP48, LUC7L, GALT, TAOK2, ASXL2, PHF12, EXOC7, ADCY7, TUBE1, FAM47E, RSL24D1, PILRB, TEP1, UBA52, ZBED5, MSI2, NAT9, SIPA1, SUGP2, CHERP, MOB3C, DAXX, STK38, HBEGF, RNF44, COLGALT1, FTSJ3, NLRP1, NHP2, TBC1D9, PTPRD, PSMD8, FUS, CDV3, RHEB, IRF3, KDM1B, DOT1L, PIGL, KSR1, DNAJA3, PARP4, TMUB2, LSM14B, PYGO2, EIF3K, COPS7A, PFAS, BEX1, PPOX, SH2B1, CUL4A, RNF31, FAM111A, PTPN23, ZFC3H1, PRCD, RAB2A, ATF7, CLEC16A, HSPBAP1, SNRNP70, CMTR1, STARD9, CALCOCO1, NFRKB, TPST1, CBR4, PLA2G6, SS18L1, MICAL1, AKT1, TATDN2, SLC4A2, HAVCR2, DDX23, MOB1B, MARK2, ZNF623, GGA3, CCT4, PCK2, CAPS, SLC48A1, SMARCD1, MZT2B, ERAL1, POLRMT, BTF3L4, RANBP10, PXK, GIT1, EHMT1, DCTN1, COG1, FBXO38, EIF2B5, EMC4, TARDBP, GTPBP3, RHBDF2, AP5Z1, SLC15A2, CLN8, SIRT7, HSF1, ATXN2L, FAM193B, MYO9B, RC3H2, TBC1D2B, GAK, GSAP, NSMAF, PTDSS2, EGLN2, PPM1D, TCEAL4, TECPR1, NEK9, MON2, NECAP2, METTL13, SMN1, ZNF707, RXRB, ZDHHC8, MAU2, FAU, RNF185, MRPL47, ILF2, DNASE1, UCKL1, MED16, TRIM2, GOLGA8N, SCAMP4, GNG12, NDUFB10, IKBKB, ANKMY1, PNP, ZMYM6, CD38, ACSF3, MED24, GPR162, NPEPL1, SZT2, LINGO3, PCNT, RNF146, NDUFB9, SPG11, IL12RB1, ENOSF1, STIM1, EHBP1L1, ZMIZ1, EVL, NDUFA13, DDX56, FMNL1, PCDH12, KPNA1, CAMTA2, CLN3, KATNB1, ANGEL2, B4GALT6, PACSIN2, NDUFA1, EIF4ENIF1, NVL, TFCP2, XPO5, MYSM1, STX16, RIN2, NDUFA12, COQ4, WDR90, ARHGAP27, LSM3, HADH, MAGI3, MLLT10, STAT2, NCOA5, INPP5D, ANKLE2, POLL, TTC14, SDR39U1, ATP8B2, INPPL1, LEMD2, DCUN1D4, SDHB, ZNF251, KLHL3, ACAA1, HPS3, IQSEC1, INTS1, VPS13A, TBC1D13, MAN2B2, SLC12A7, SESTD1, ATP13A1, PCGF3, PNISR, SMG7, FES, DUSP12, NDUFS2, RBM6, KRI1, PELP1, RECQL5, FCHSD2, SGSM2, RAB33B, NGLY1, PUM2, SPG7, TRMT13, AK3, BNIP1, RAD9A, NHLRC3, MFSD12, COL6A1, STK36, RAPGEF3, HAUS5, MSH5, SLC11A2, NAA40, HTT, PCID2, REEP4, MROH6, RFX5, TMEM175, TAF1C, VDAC2, PYGM, SRCAP, TRRAP, RPS27A, VAC14, LTBR, PLOD2, TM7SF3, TRPC4AP, CPXM1, NR4A2, CHD4, PDIA3, ENTPD6, TRAF2, TTLL3, XRCC3, TRAPPC6B, CDIP1, BTN2A2, ACTN4, PARP10, EXOSC6, TRIM25, PNKP, RUNX2, DGKA, AKAP11, UQCR10, MBTD1, ANAPC5, PABPN1, TRANK1, ZDHHC6, ZC3H3, MON1B, DNMT3A, HDAC7, MRPL44, GALNT1, MRI1, TESK1, STARD3, CDC42, MYOF, MRPS35, SH2D3C, SCAP, PPIB, MOGS, GRAMD1C, CLTC, PCED1A, ACSF2, SLC25A29, KDM4B, GNPTAB, HLX, ALYREF, PPP1R12C, CSAD, DCAF15, CC2D1B, AP3M1, GPX4, SETD1B, RNF40, RBM3, VMAC, TRIM22, SAMD9L, ADPGK, CDKN1A, PIP5K1A, ERCC3, LSM14A, PARP12, PRMT2, MKNK1, TRIM14, AIF1, TSPAN15, LRRC14, JRKL, EDEM3, TJAP1, DGKZ, PI4KA, GANAB, ATIC, SNX1, RNF24, NCOA6, RPS6KA4, SEC61G, DMTF1, GHDC, RNPC3, SLC25A22, IFT172, MTA1, LIN7C, NELFE, CHMP2B, SMG5, PITRM1, ELOF1, ABCC5, USB1, UNKL, WDR43, DHX36, TEC, PROCA1, RABL2B, RNF11, LMF2, LARP4B, GYS1, ZER1, EIF3H, ZSWIM8, APRT, TMA7, GATAD1, RANGAP1, JOSD1, LRCH4, CCDC43, TRAPPC8, YIPF5, EPM2AIP1, AGAP2, TRMU, TAMM41, ACAP1, PFDN4, SLFN11, CAMLG, PLXNB2, AP2A1, VPS29, IL17RC, FAR1, HNRNPA3, NAA38, TTYH3, MTOR, SP140L, RIMKLB, COXFA4, NCKAP1L, PYCR2, ZNF33A, SLC35F2, ZNF384, POMP, TONSL, SCAF1, ACKR3, D2HGDH, C11orf21, ARHGEF17, COX17, TOR2A, SIPA1L3, EHD4, GGT5, CPAP, FBXO33, SMARCAD1, CD200, EDF1, SACM1L, MAST3, TMEM184B, CDH5, GORASP1, AKT2, SSR4, WLS, EEF1D, AP2A2, PDZD8, ANKH, BCL9L, DKK1, INO80B, HECTD4, TMEM43, SLC16A5, KIFC2, FRG1, COQ10B, NSUN6, MDC1, CD109, PABPC1L, NDUFB11, ARGLU1, AP2S1, SFI1, AZIN1, MAPKBP1, SMIM20, RASSF1, ARHGAP17, ALKBH5, DROSHA, ZC3H15, NCSTN, TIAL1, DENND6B, COMMD6, TAF13, ARHGAP33, TBC1D17, CNDP2, CDK5RAP3, SNRNP27, ATAD1, MAP4, LZTR1, SBF1, BTBD2, TBP, HINFP, GPSM1, ANKFY1, ANP32B, TBXAS1, ZNF266, ERLIN2, UTP23, RBKS, UQCRB, CAPN15, CTDNEP1, FRA10AC1, CCDC57, ATG16L2, ISCA1, STK25, MATR3, CERKL, VPS39, SV2A, SGSM3, TRIM41, FAAH, EPS15L1, RPL10, MRPS25, ARID1A, CCDC154, SLC8B1, EP400, ARHGEF1, TMEM138, PHF21A, E2F3, SERTAD1, DCAF7, DNMT1, UBE2R2, SERF2, TBC1D10A, KIAA0319L, SETD4, GTPBP2, NOP10, SMARCC2, ANKRD52, RAB11FIP3, RIN3, ZFP90, AMPD3, HERC4, ABTB1, ZNF592, PDCL3, TMEM259, GSTM2, LRP5, NOL7, MAP4K1, MTFR1L, CPSF7, SNX29, TOMM7, MS4A4E, PRR5L, MMADHC, WDTC1, DHPS, TMC6, BTN2A1, PTMA, TAP2, RUFY3, C20orf96, HS6ST2, TACC3, GATAD2B, SEC61B, PXDC1, MAN2C1, ZNF444, TMEM14B, MYD88, GADD45B, TRIM4, IFI16, TM9SF4, PLOD3, ZKSCAN8, UBAP1L, AKAP10, ZNF33B, USP19, AP3D1, AGAP6, ZFPM2, UNK, SCHIP1, FAM117A, CDCA3, IRAK4, SYVN1, RPAP1, PBX3, PTAR1, NUP188, NUDT16, TUBGCP2, TMEM214, CELF1, SYTL1, RPF1, ENG, AKNA, IRF9, UVSSA, SFXN3, FNBP1, HGS, ACBD6, FAM171B, RPL5, DBI, TRAK1, TRAPPC12, WDFY2, NDUFS6, TGOLN2, RMND5A, PSD4, CYB561A3, PPP6R2, TRPV2, TOP3B, PIGO, UAP1L1, TBC1D2, ARHGEF2, SKIC2, KANSL3, EPDR1, COASY, TSTD2, TRIM56, DNAJB1, PSMB6, ZSCAN29, LMAN2, MLLT1, WSB1, GCHFR, HECTD3, BTF3, NT5C2, PPP1R3B, MAN2A2, UQCRH, SNAPC4, CXXC1, VGLL4, CASP10, RAVER1, GSK3A, ZBED4, CCDC88C, NR2C1, IGBP1, MATCAP1, OGG1, DCAF8, IPO13, MAST4, CD84, COPS4, ERMARD, HTRA2, S100Z, ARNT, PAN2, CD47, COPS7B, SIK3, GLTP, COG4, TUBGCP3, TTC13, CLK2, NPEPPS, ING5, MZF1, ZDHHC23, SUN2, CNOT3, CALCOCO2, LDB1, UPF3A, WNT9A, NDOR1, SBDS, AP1G2, TSPAN32, CAD, SUMO2, MEN1, MYL6, CGGBP1, GRAMD1A, SRRM2, CAPN10, UBQLN4, KLHDC10, PXN, NDUFAF2, CELF2, TMTC4, CASP2, PAK2, SLC12A6, PRKRA, COX8A, EAPP, DBNL, NSMCE4A, DCUN1D2, HGSNAT, SAMD4B, CLSTN3, NT5C3B, ZNF655, NUMB, C5orf63, FBXW2, KHDRBS3, CETN2, CORO6, KCNAB2, ALDOC, URM1, ZFYVE19, NOD1, GTF3C3, PTBP1, RAB11B, ABCA7, FASTK, PLCXD1, TAGLN, PHF5A, AMT, INPP5E, PPP1R2, GIGYF1, C12orf76, CMIP, PCSK7, MAPK8IP3, ODF2L, CEBPZ, C21orf58, DNAJC11, POLR2I, SYMPK, SMARCA5, ELMO1, PPP6R1, KCTD13, TTBK2, RAI1, FASTKD1, WDR81, CCDC14, DNTTIP2, WDR19, FLYWCH1, RBM4B, CLTB, ZNF514, NOL8, NKTR, INF2, FKBP15, ANAPC7, POLR2K, P2RX1, SMG1, CEP164, DEDD2, GINM1, FERMT3, LSS, MOB1A, GMIP, POGZ, MTHFSD, POLR2J, SAP18, MDFIC, NPRL2, IL11RA, SETDB1, VAMP3, WBP1, BRD9, MT1X, CPSF1, STK10, ALG5, NFATC2, DAPK1, RHOT2, TJP2, KLC4, CNTROB, SNRNP200, PCYT1A, MLLT11, DNAH1, BCL2L2, ETNK1, MAF, TBC1D10B, UHRF2, ZNF496, PIGQ, TTC32, TTC24, KPTN, SLC6A6, RBM26, FAM219B, ZDHHC13, INPP4A, CAPN1, C12orf57, NDUFC1, LRRC59, TTC7A, SERPINI2, PLCB2, UBR4, SNRPC, ENC1, SNRPF, PTK2B, PLXND1, PRDM8, SPP1, BET1L, MRPS15, MYO1G, NAGK, LETMD1, CCDC97, UBE4B, TMX3, DOCK8, PPIL2, MSL1, PPP2R3B, ITSN2, DALRD3, UNC45A, NDUFB7, NXT1, EPHX1, RFX7, POLI, RAB13, APBB1, BCAS2, ARMCX5, PRR14, UNC13D, CARS2, MUS81, CREBZF, SCARB1, DERL3, AAAS, OXSR1, ERLIN1, PTCD3, XPNPEP1, METTL3, CRELD2, SYAP1, HIC2, PAIP1, SLC23A2, SH3BP5, DPP9, GNAI3, RTKN, CD46, LGALS9, IL18BP, ZNF276, DEF6, TMEM39B, DDX39B, DPP8, CDC5L, GGA1, SUPT20H, CIZ1, OSGEP, C19orf53, RPS6KA1, TARBP2, TRAF5, RSL1D1, PTPRG, SOD1, CTC1, S100A13, CALHM2, SYNGR1, CLDN15, CCDC88B, CDC42EP4, SHKBP1, LITAF, KLHL6, EML3, RAD52, PITHD1, STK17B, CMTM7, NPHP3, INVS, RASAL3, SLC35H1, DPAGT1, C1orf174, EXOC3, BRD3, MLX, PPP1R21, INTS7, STAT5A, CCNL2, ZFYVE27, DOCK2, RNF113A, SLFN13, BLTP3B, MRPL33, MRPL54, ACAD9, TTC17, TEAD2, DHX16, PIK3R5, ANKZF1, ABCA2, MCTP2, ATXN2, ZNF598, RNF220, TCIRG1, PRPF38B, BZW1, IL2RG, PSMG4, HSPA9, ABCB8, CBX2, DHRS1, DGCR8, GOLGA2, BUD31, PNPLA6, PACS2, STX4, ATG4B, PDE7A, POMT1, PDK3, NAT10, EML2, L3HYPDH, TAF6, PTOV1, ZNF329, TAB2, MAVS, NDUFAB1, CWC15, FGD3, FAM168A, PANK4, PRDX5, STRADA, SOS1, ZNF83, C2orf68, RAD54L, NUP210, SNX7, LAIR1, MPHOSPH8, MFGE8, ZFTRAF1, MAP3K11, ZBTB26, SNRPB2, NAPB, EIF2S3, CARD8, POLG2, PARP6, GPR107, ATOSA, LRRC41, BIN1, MAN1B1, MINK1, PNRC1, IFT122, BTN3A3, PKD2, ZNF621, DIDO1, POFUT2, RWDD1, ELAC2, APBB3, DBF4B, POLE, PIAS3, PFDN5, GCDH, ANXA11, RCCD1, MMS19, COX5B, PIGG, COX6C, ARAP1, IRAK3, USP4, UFC1, ZZEF1, TRMT10B, ALS2CL, PML, FLII, TEX261, CHTF18, ZNF692, CCM2, SPAG7, TMED7, RFX8, DPYD, IFT27, RBP5, EBP, VAMP4, LENG8, ZBTB34, CFLAR, MED30, CBL, PTMS, AVL9, GPC2, SEC31B, ANAPC4, CC2D1A, EDC3, COPE, C2CD5, FYRD1, GRIPAP1, ZSCAN18, ARHGEF12, SP2, DUSP23, PUS10, ZNF672, SPATA33, SOCS4, ANKRD13D, EMC7, PWWP2B, WDR59, SF3B5, FAM221A, WDR27, MOV10, IFT80, ZDHHC21, BCL7C, GSTK1, TLN1, SMYD2, S100PBP, CCDC159, SNAPC3, REPIN1, MRPL21, DDX11, COPS2, PNN, FCGRT, RNF139, DDX42, TUBGCP6, POLM, STAT5B, PKN2, PIH1D1, XTBD1, PCYOX1L, COX7C, ANAPC15, PNPLA8, N4BP2L2, TOB1, NDUFA10, QSOX2, IVD, DUSP22, UXT, ABCD4, NENF, SEMA6A, PHC1, ZFYVE21, CDK7, CAMSAP2, NACA, DNAJC3, AP4B1, WRAP73, TRMT10C, SENP7, MBOAT7, SFXN5, NHLRC2, ROMO1, AGPAT3, SUSD1, TIA1, CBLB, EXOC3L1, EFHC1, ZGPAT, NDUFA5, GTF3C2, ZSCAN30, ZRANB2, CD33, CARD9, LAMTOR5, TCHP, TARBP1, MOAP1, RPL22, POLG, R3HDM2, CDK10, ZBTB46, LRSAM1, TPT1, BOLA3, SEMA4D, STARD3NL, MED25, BLZF1, UQCRQ, MECP2, MLXIP, ACSS1, NADSYN1, PEBP1, TNK2, SLIRP, YEATS2, TIMM17B, ATAT1, THBS3, SLC2A11, CEP85, EIF4B, NCLN, YBX1, CMTM2, RASGRP2, LUC7L3, BNIP3L, IFI27L2, FLCN, TIAM1, MPV17, NSA2, C1D, PPIC, CDC16, SLC25A40, TAB1, CEPT1, L3MBTL1, TNFSF8, FBXL14, RBMXL1, YWHAQ, COX7B, SMARCAL1, APOBR, ITGA4, PIEZO1, RPRD1A, SATB1, EXOC1, HIGD2A, FBXO41, GBF1, RNF6, PFDN1, MTMR4, VPS45, CDK5RAP2, CABIN1, RIPK3, COA5, BRIX1, NR2C2, GLCCI1, CISH, VILL, SYNGAP1, VARS2, IQGAP3, DLGAP4, STMN3, ROGDI, CNTRL, HSH2D, HOOK2, LIG1, UBXN11, ZBTB48, XPC, UNC50, GBA2, DOK1, CUL7
Column: 12964_2024_1732_MOESM2_ESM.xlsx-Core_Ph-Table_S1

Genes (1575): HNRNPD, SFI1, NOTCH1, GNG12, GGA1, PRDM8, VDAC2, DMXL2, BTN3A1, TARDBP, CAMLG, ASXL2, ABCC5, CPSF4, CSAD, OSGEP, RHBDF2, DHPS, TEAD2, SCHIP1, PTOV1, RIMKLB, TARBP2, WBP1, DOT1L, SCAP, TRAF3IP3, RCOR3, ETNK1, FAM47E, P2RX1, SCAND1, RASGRP3, SMARCC2, SPATA33, POLE, PGS1, EPHX1, TMEM63A, LIN7C, TMEM260, SP2, TEX10, METAP1, MS4A4E, POFUT2, C1orf122, FAM171A1, MSL1, SLC17A9, SLC6A6, EIF3H, COL6A1, ZNF514, TTBK2, UNC13D, ADPGK, RPF1, SMS, TEC, GPR162, COMMD6, DROSHA, PPP6R2, SMARCA5, DNAJC11, MBD1, CAMSAP2, CAPN10, YEATS2, ATP8B2, LPCAT4, FLII, FAM171B, COQ10B, ACAA1, ACAD10, TATDN2, TTC13, PLXND1, FBXO38, MOB1B, TTC31, RNF40, STK36, APOBR, MAP4K1, PHIP, SDC2, PRKAB2, ELMOD3, RPAP1, NAPB, TACC3, TMTC4, ID3, CD33, PXDC1, DNAJB1, REPIN1, STARD3NL, NDUFAF2, MOAP1, BRD4, POMT1, UBA3, SERTAD1, UQCRH, SRCAP, SRRM2, C2orf68, IL12RB1, LZTS2, DNHD1, FAM219B, MAN2B2, AKR1C3, SERF2, FTSJ3, VAC14, DALRD3, PI4KA, ZFYVE27, FBXL6, CCDC14, NSMCE4A, PIGO, TRANK1, CERKL, QSOX2, SNAPC3, PRR14, NACA, INF2, ZNF33A, SYMPK, PSMD8, ZGPAT, KANSL3, ZNF329, PCDH12, PTPN23, HECTD3, MPHOSPH8, EIF2S3, PLA2G6, CBR4, EIF4B, TBC1D10A, C1D, PROCA1, NPM1, TAF13, TSPYL1, CENPT, BTN2A1, ZNF707, PIK3R5, CNDP2, GLCCI1, C1orf174, BNIP3L, WLS, DNMT3A, DUSP22, IDH1, RWDD1, XTBD1, AK3, RUNX2, GINM1, LAIR1, NEURL4, ROMO1, ZNF598, DHX16, ARID1A, MS4A7, PCNT, MLXIP, CELF1, CASP2, TAB3, SIK3, ROGDI, SERPINI2, REEP4, MLLT10, NHLRC2, RANGAP1, SCAMP4, CCDC82, TRMT112, SNRPG, HNRNPA3, TAP2, PPP1R21, CBFA2T3, SMG7, TIAL1, RBMXL1, IFT172, RER1, OGG1, CAMKK1, POP7, INO80B, ZMIZ1, CARS2, RBM3, NPHP3, ZER1, METTL13, EXOSC10, FASTKD4, DGCR8, PBX3, SOCS4, TSC2, ATP2A3, LIG1, ALDOC, IPO13, ARMCX5, PHYKPL, TPP1, VARS2, FAU, BIN1, SH3TC1, NECAP2, SBF1, STK40, POLI, SOS1, RASSF1, PCYT1A, CEP164, AAAS, RPL22, TRIM56, CDK5RAP2, LARP4B, TCEAL4, LINGO3, SENP7, NPEPPS, DCUN1D2, TNFSF8, TTYH3, PRMT2, TRPC4AP, GALT, PCID2, POLL, BRD9, TRIP4, CD46, CBLB, ZDHHC13, ETV6, AP2A1, MON2, VGLL4, PML, TMEM181, RASAL3, TBC1D2B, COPS7B, ATG4B, COX7B, MZT2B, SEC61G, BAALC, UNC45A, PITRM1, TUBGCP6, BCL2L2, SESTD1, ZMYM6, GON4L, PITHD1, CDCA3, YIPF5, ZNF266, GSDMB, VPS29, UBA52, NDUFS2, SETD5, IFT80, TMA7, BTBD19, RSL1D1, SNAP23, KLC1, CDK7, ENGASE, ZNF622, PRR5L, DNAH1, ANKIB1, SOD1, ZNF439, NPIPB4, TJAP1, HGSNAT, NRXN2, IFI16, PAN2, XRCC3, KLHDC10, FRA10AC1, TRMT10B, SMARCAL1, IL2RG, ZFYVE21, MPV17, ZBED4, RAVER1, SUMO1, YBX1, SLC8B1, CAMTA2, WSB1, EMC7, CLCN7, MAN2A2, TOMM7, EHBP1L1, ZZEF1, SIRT3, IFFO1, VIPAS39, RPS27A, ATAD1, S100A13, DNMT1, TRIAP1, POLG, KCTD13, PDZD8, MAST3, RNF44, DDX17, ARHGEF1, TMEM138, BTF3L4, AIF1, C1orf159, FES, ATN1, FNDC3A, TTC7A, MYOF, GPC2, NLRP1, TAF6, PEMT, ZNF621, LGALS9, C2CD5, PI4KB, RAB11B, TSC1, DENND6B, TCEAL3, AGK, DDX23, NR2C1, HBEGF, NDUFA6, CGGBP1, MAN2C1, RPRD1A, GBA2, CCDC154, ANKMY1, PACSIN2, NSUN6, BEX1, FBXW2, ZFP90, ULK3, SPG11, WDR90, STARD9, IRAK3, NDUFA12, AKT1S1, FAM111A, ZNF623, DIAPH1, TIA1, PSMB6, ANKRD10, CBL, PLAUR, VILL, EFHC1, ANAPC4, SGSM3, HEATR5B, AP5Z1, IQGAP3, CRELD1, DEF6, STIM1, KLRF2, KLC4, COPS2, MLX, ZNF655, TYK2, CC2D1A, CAPN15, HADH, ARHGAP17, PTMS, EML3, WDR43, LETMD1, SF3B5, ZMIZ2, BOLA3, KIFC2, MRPL44, RNF24, MYO9B, AP1G2, CCDC78, NDUFB10, NADSYN1, TRIM4, NDUFA13, SNAPC4, GAL3ST4, EIF3K, ELMO1, LTBR, HSPBAP1, TRAPPC8, NKTR, CIAO1, FAM120A, CDC42EP4, MRPL33, PURB, YWHAQ, ZRANB2, CTC1, NDUFB11, ZNF862, NOP10, NUMB, SEC24C, NDUFA10, INPP4A, TRPV2, PNRC1, KPTN, DLGAP4, AMT, DCAF8, WDR27, EAPP, TRIM22, C20orf96, MAGOH, TRAPPC6B, DKK1, NDUFC1, UBQLN4, DERL3, TSPYL2, TMEM14B, SAMD4B, GSTM2, PYGO2, ZNF789, CDK5RAP3, PNPLA6, EML2, CFLAR, MRPL54, CISH, TJP2, HTT, DCTN1, TMED7, ITFG2, CYB561A3, CLN8, FAM221A, ACCS, PILRB, FMNL1, ZAP70, NUMA1, NDUFB7, FBXL14, RAI1, HS6ST2, PSMG4, TARBP1, PLOD3, EEF1D, BLZF1, ZBTB48, PIK3CD, STC2, CCDC57, EIF2B5, DPYD, CDK10, EIF3E, CUL7, DIDO1, VPS16, ARHGEF2, ZNF251, TRAK1, MROH6, PIAS3, PIGQ, DBNL, PPP1R12C, RIN3, STAT5A, PSD4, VMAC, RAB2A, RC3H2, RABL2B, CABIN1, TBC1D10B, BTN3A3, SPEN, GANAB, BUD31, ZNF83, ARHGEF17, EHMT2, UQCRQ, PPIC, SEMA6A, MTMR4, MAPK8IP3, FNBP1, DDX42, JRKL, NPRL2, NUP160, TMEM184B, SHKBP1, SAXO6, UTP23, USP21, CLTC, DENND4B, FLYWCH1, ATAT1, CNOT3, ZBTB40, PNN, RMND5A, CD84, STARD3, DENND1C, MNT, TRAF5, PRRC2A, RFX8, TBXAS1, HNRNPA2B1, MBD6, WDTC1, ERICH1, GADD45B, GOLGA2, MRPS35, SNX1, CMIP, MLLT3, MMGT1, PELP1, ABHD4, D2HGDH, NT5C3B, COPS4, PPP1R2, CLDN15, OSER1, COASY, SMG1, PLCXD1, SNRNP200, PHC1, IGBP1, CDH5, ANKFY1, ITSN2, CCDC88C, TOP3B, POLRMT, ADM, SUSD1, GSE1, IL1RAP, RNF139, WDFY2, CDIP1, TIMM17B, NENF, SYVN1, GPC6, STAT6, ZNF76, ERMARD, ST3GAL4, COX17, GPX4, MINK1, NDUFS6, COX7A2, MYD88, RAP1GAP2, CDC42, DOK3, GLTP, COPS7A, ST18, PXN, RANBP10, ZNF528, PHF21A, IRF5, NCOA5, NCSTN, SNRPF, POLR2J, NOD1, COX6A1, GPSM1, SLC4A2, NPIPB3, UVSSA, ERLIN1, AKAP11, BRD3, L3HYPDH, RPS6KA4, SUPT7L, TAOK2, COG4, WNT9A, ZMAT1, SIN3B, DOCK8, GCDH, CCT4, KIAA0319L, TNPO2, NR2C2, TUBGCP2, NAB1, RAB11FIP3, CAPS, SNAI1, USP19, UBA7, BCL7C, CCDC97, LZTR1, PCYOX1L, TMC6, ABTB1, C12orf57, TBP, EBP, NUTF2, TOM1L2, CREBZF, SNRPB2, ITGA4, SETDB1, EGLN2, CIZ1, RECQL5, UHRF2, TOR2A, RAPGEF3, TMEM43, ERCC3, LSM14A, TMEM131, MBOAT7, CMTR1, SIPA1, INTS1, KHDRBS3, FLCN, OSBPL7, NDUFS5, RFX5, NUDT16, STX4, RAB3GAP2, NRROS, AGAP2, SLC11A2, SETD4, CEP85, PIGF, UFC1, LUC7L, BNIP1, USP20, ARRDC1, WRAP73, DAXX, DDX56, MECP2, EIF4EBP2, CHD4, ACKR3, SLC16A5, BTN2A2, PNP, PBX2, PYCR2, TMEM129, ARHGAP33, DNASE1, TP53BP1, DHX36, TTLL3, UQCR10, RUFY3, RCCD1, CETN2, ANAPC15, CDC5L, ANAPC2, GPD1L, MED30, AHCYL2, CRYZL1, ANKZF1, TPT1, UQCRFS1, OXSR1, IVD, HAUS5, ZNF672, GBF1, TEX261, ARGLU1, RPL5, COX5B, UBAP1L, TNK2, RBM5, ANP32B, TNFRSF14, AHCYL1, TPST1, CIITA, AHDC1, PACS1, PPP1R3B, PTBP1, HINFP, LMF2, SPG7, NCOA6, PTAR1, SH2B1, NCDN, ENOSF1, ZDHHC23, CYYR1, SDR39U1, ESPL1, PARP4, SCARB1, MTX1, CHTF18, DCAF15, CEPT1, TMC8, SLC27A1, HERC4, PDIA3, PTCD3, C12orf76, ZBTB34, GSAP, PCSK7, UCKL1, ATP6V1C1, TFCP2, EHMT1, ATXN2, MRPL21, CDV3, EPDR1, TONSL, DNAJA3, L3MBTL1, SIRT7, ZDHHC21, C19orf53, MOB3C, TRMT10C, PTPRG, RNF146, STX16, ATPAF2, MAEA, MKNK1, COX6C, SUB1, PPIB, AMPD2, ZNF219, CEBPZ, GOLGA1, ISCA1, CTDNEP1, FAM168A, ACBD6, RAD52, HSH2D, TECPR1, ANAPC7, C2CD3, SLFN13, AP3D1, PPP2R3B, RFX7, SH2D3C, TMEM42, PLVAP, MT1X, XPNPEP1, SETD1B, NFRKB, ERLIN2, AP2S1, MEN1, MED25, HIGD2A, DBI, PABPC1L, AGPAT3, RNF123, COX7C, MAST4, ANKLE2, LRRC41, NDUFA5, RNF6, MAP3K11, GRAMD1A, NDUFAB1, BRIX1, VMO1, PACS2, GADD45GIP1, TBC1D17, PRDX5, SBDS, PFDN5, SMN1, SUPT20H, STRADA, EDEM3, ZC3H4, THBS3, SEMA4D, ELAC2, LRP5, CLN3, EHD4, PHF12, PLOD2, TSTD2, STK38, GNAI3, SLC25A40, SMG5, CCM2, METTL3, SLC48A1, MED16, FAAH, RBM26, UCP2, DPY19L3, POLR2K, GORASP1, USB1, TBC1D13, HSPA9, ACSS1, UNK, SNX3, UBE2G2, MYL6, DGKA, ZC3H15, MRPS15, STK17B, ODF2L, CC2D1B, KMT2D, ANKRD52, PCK2, PARP6, MTOR, POLR2I, LRRC14, WDR59, ACTN4, HOOK2, IRF9, MAU2, BCL9L, RNPC3, LUC7L3, MCTP2, FAR1, INPP5B, NCLN, KLHL3, SLC4A7, DHX34, PLCB2, LRSAM1, RAB33B, NAA38, CLEC9A, SAP18, MOGS, SLC12A6, ZBTB26, ALYREF, HTRA2, NDUFB9, ZNF33B, RERE, FOXRED1, ABHD3, CIC, ZFC3H1, MYO15B, IRF3, MFNG, RNF31, VPS13A, SNRNP70, S100PBP, FCGRT, LPCAT3, HDAC7, PAK1, CNTROB, COX20, SCRIB, RIPK3, GGA3, MYSM1, HAVCR2, WDR19, GTF2B, MDC1, UBXN11, N4BP2L2, STAT2, SUMO2, TRAF2, EXOC1, PIEZO1, PDE7A, BTBD2, PARP10, EPS15L1, POLM, DNM2, TUBE1, USP48, BTN3A2, GNPTAB, SP140L, GOLGA8N, GPD2, FAM117A, NAA40, TAMM41, SUGP2, CAPN1, EDF1, PYGM, SACM1L, TRRAP, DPH1, TOMM22, CALCOCO1, MFSD12, CPSF7, TCF25, PMF1, TSPAN32, GIGYF1, NCKAP1L, ZFYVE19, IFI27L2, ATXN2L, TMEM234, CPXM1, SNRPC, LDB1, RSL24D1, ABCA2, SMARCD1, COXFA4, CLTB, UXT, DOCK2, TBC1D2, SAMD9L, RPL10, CCDC88B, ACAD8, TOB1, ESRRA, ZNF169, TESK1, ANAPC5, RTKN, DNTTIP2, NAT9, NT5C2, RIN2, EME2, EXOC7, AP4B1, LITAF, CD38, TM9SF4, BBS10, INVS, EIF3F, HECTD4, ZNF384, TMEM175, SEC61B, XPC, NEK9, EVL, KDM4B, CD47, PLXNB2, SDHB, CUL4A, GSK3A, TAB2, AKT1, TRIM2, ARHGAP1, SYAP1, GYS1, ZNF592, NPY, URM1, CD200, CLSTN1, DBF4B, TSPAN15, GIT1, PRAM1, VPS45, PKD2, COQ4, WDR81, GIT2, ATF7, NCOR2, CALCOCO2, PTK2B, MCM3AP, SYNGAP1, MGRN1, UNKL, SSR4, SUN2, APBB3, PCIF1, FUS, UBE4B, DGKZ, PARP12, MZF1, SZT2, NFATC2IP, MRPL36, IQSEC1, UBE3B, FBXO33, ZKSCAN8, TLN1, DHRS1, UAP1L1, LRCH3, BTF3, ZBED5, PCED1A, CWC15, AVL9, MAPKBP1, PABPN1, CLASRP, FBXW8, DOK1, CUL9, PEBP1, SLC23A2, DEDD2, PFDN1, KCNAB2, NUP188, KRI1, DPM1, TIAM1, RAD9A, KLHDC4, COLGALT1, SLFN11, CLK2, MRI1, NR4A2, MRPL11, BRAT1, CASP10, LSM3, BET1L, CLSTN3, FBXW7, CLEC16A, TRAPPC12, PRPF38B, NOL7, CCDC43, DNAJC3, IKBKB, SMYD2, ARAP1, LMAN2, PPOX, CBX7, USP4, MBD4, MFGE8, IFT122, STK11IP, ATIC, FAH, CTBP2, VAMP4, CYBRD1, CORO6, C5orf63, TTC32, DNAJB9, TMEM259, SV2A, ZFPM2, LSM14B, MATR3, TCHP, MMS19, KPNA1, DUSP23, LRRC59, TAGLN, PDCD6IP, CARD8, DAPK1, GOLGA8B, TRIM14, PDK3, CELF2, ARNT, PIGL, ZNF397, SIDT2, SLC2A11, PPIL2, COIL, AP3M1, HSF1, RNF111, NIT1, NPEPL1, MTHFSD, NFATC2, WASF2, PNKP, EXOSC6, RNF144A, ENDOD1, TAB1, GMIP, APBB1, MAF, ZSCAN29, SCAF1, CMTM7, SLC12A9, XPO5, GSTK1, SMIM20, CROCC, ARFGAP1, IL11RA, KATNB1, SLC25A29, ARHGAP27, MTFR1L, PWWP2B, TBC1D9, SUOX, SH3BP5, CHERP, PHF5A, RASGRP2, ZMYM3, PROSER1, BCAS2, ARID1B, ATG2B, TTC24, COG1, DCAF7, ERAL1, ZNF333, PIGG, SLC25A42, TM7SF3, SEC31B, ING4, PARVG, FASTKD1, NGLY1, TMEM39B, UBP1, PANK4, DMTF1, SLC15A2, MON1B, LRRC61, DYNLT3, MLLT1, ANKH, TCIRG1, CCAR1, ADCY7, EP400, GPR107, MDFIC, PNISR, SIPA1L3, PNPLA8, GTF3C2, FBXO41, C21orf58, PFAS, TAPBPL, IRAK4, PKN2, COA5, CAMK1D, DPAGT1, WDR6, NOL8, SLC25A22, RBP5, FKBP15, ATP13A1, PDE1B, ENC1, ALG5, NELFE, SLC9A8, ACAD9, IL18BP, SHANK3, RXRB, B4GALT6, MSH5, RAB9A, TTC17, FERMT3, FAM193B, DVL3, MOB1A, CDC16, PFDN4, MAVS, PCGF3, MRPS25, SH3GLB2, INTS7, MAP4, MARK2, SNX29, ACAP3, ZDHHC8, EXOC3, MAST2, EPG5, TTC14, SLIRP, COPE, ZNF276, DDX39B, NFYC, RBM6, INPP5D, CBX2, AKNA, SLC35H1, ZBTB46, POGZ, EXOC3L1, NBEAL2, NAGK, PGF, EIF4ENIF1, GGT5, FCHSD2, PUS10, GHDC, PIP5K1A, AGAP6, SYNGR1, AKAP10, SS18L1, ZSCAN18, DCUN1D4, TCEAL8, POMP, C11orf21, ALS2CL, UPF2, CHMP2B, NDOR1, ACAP1, PET100, BZW1, ANGEL2, PHC3, ING5, TMX3, TNRC18, ELOF1, SLC37A4, NHLRC3, PAIP1, PTMA, NXT1, R3HDM2, LRCH4, ZSCAN30, ZC3H3, SGSM2, ZNF496, KIAA0930, MED22, ANXA11, NUDT22, INPPL1, NSA2, LENG8, RHEB, ABCB8, VPS41, MED24, TRMU, NVL, RNF113A, HPS3, RPS6KA1, METTL17, FRG1, TRIM25, UPF3A, ZNF444, IFT27, STK10, AZIN1, TRMT2A, ZMYND8, AMPD3, ORMDL1, S100Z, ZSWIM8, PTPRD, LEMD2, KDM1B, ENG, LSS, EEF1B2, TAF1C, MICAL1, CPAP, RAB13, MRPL47, CALHM2, TMUB2, ALKBH5, OGT, STK25, PXK, STMN3, HNRNPH2, NUP85, EMC4, RNF11, KLHL6, HGS, ABCC1, ATG16L2, RBCK1, NSMAF, ILF2, E2F3, ATP11A, FGD3, STX7, MADD, EPM2AIP1, SNRNP27, CCDC159, ZC3H11A, FASTK, CMTM2, DICER1, DGKQ, SFXN5, CD109, RAD54L, DPM3, PAK2, NDUFA1, CAMK2G, ZNF692, PTDSS2, GAK, ABCA7, DIP2A, PUM2, RNF220, APRT, ENTPD6, CPSF1, FAM78A, CARD9, MYO1G, RHOT2, MOV10, MMADHC, IPO9, LAMTOR5, TMEM214, TELO2, COX8A, FYRD1, AP2A2, DMAP1, STAT5B, MAT2A, PRCD, NUP210, IL17RC, GCHFR, VAMP3, ARHGEF12, DUSP12, SYTL1, SLC35F2, ANKRD13D, TGOLN2, ABCD4, INPP5E, RNF185, DPP9, SFXN3, UBR4, SLC12A7, PRKRA, TRMT13, MAGI3, KSR1, FBRSL1, DPP8, MTA1, DDX11, GALNT1, SNX7, CXXC1, GRIPAP1, PPM1D, POLG2, JOSD1, UQCRB, ZNF275, NUDCD3, POMGNT1, SATB1, MBTD1, SMARCAD1, CAD, AKT2, FMO5, CDK19, NHP2, EZH1, RBKS, CCNL2, CRHBP, VPS39, GRAMD1C, UBE2R2, SPP1, VRK1, GATAD2B, CLCN6, SPAG7, TEP1, PIH1D1, MAN1B1, MUS81, TRIM41, QTGAL, FAN1, PDCL3, MSI2, HLX, ACSF3, HIF1AN, GTPBP2, EIF3G, UQCC1, GRPEL1, NAT10, ZDHHC6, GTPBP3, GATAD1, TFEC, RBM4B, CDKN1A, CNTRL, EDC3, KRIT1, TMED2, UNC50, PPP6R1, HIC2, CRELD2, MLLT11, TUBGCP3, GTF3C3, ACSF2
Column: 12964_2024_1732_MOESM2_ESM.xlsx-Core_Ph-Unnamed_2

Genes (124): ZNF789, CXXC1, ZNF333, MAF, ZBED4, INPP5D, ZNF592, NFYC, SPEN, SNAPC4, MECP2, ZNF598, AHDC1, ZNF444, ZSCAN29, ZNF276, RFX5, CC2D1A, DOT1L, ZNF275, ESRRA, CDC5L, ZBTB26, RXRB, ZNF384, ZNF266, SATB1, CEBPZ, ARNT, TEAD2, AKNA, GTF2B, ZFPM2, CAMTA2, ZNF623, ZNF707, ZNF329, SRCAP, ZNF76, UBP1, ZNF439, ZKSCAN8, STAT6, MBD6, SP2, ZNF397, CIC, TBP, MYSM1, SGSM2, CREBZF, TFCP2, CGGBP1, MNT, E2F3, RUNX2, PBX3, ZNF33A, PURB, ZNF33B, HSF1, ZNF169, ZNF251, TFEC, L3MBTL1, ZBTB48, DMTF1, ZSCAN18, STAT5B, GATAD2B, NR2C1, FLYWCH1, PHF21A, ZNF692, ZNF496, ZSCAN30, SETDB1, ZBTB40, ZNF672, HIC2, ZMAT1, RFX8, IRF9, ZNF621, ZNF528, NFATC2, MLX, ST18, MBD4, NR2C2, PRDM8, RFX7, SNAI1, PBX2, ZNF514, ANKZF1, MBD1, CENPT, ATF7, MZF1, ZBTB34, HINFP, ZNF83, REPIN1, RBCK1, IRF3, ZBTB46, IRF5, ZNF655, ETV6, MLXIP, HLX, ZFP90, DNMT1, ZBED5, ZNF219, SP140L, YBX1, CBX2, JRKL, STAT2, ZGPAT, STAT5A, NR4A2
Column: 12964_2024_1732_MOESM2_ESM.xlsx-TF_Ph-Table_S2

Genes (113): HGSNAT, ENG, CLCN6, SCAP, SLC6A6, TMED7, SUSD1, ADCY7, FAM171A1, NOTCH1, NKTR, STIM1, EEF1D, INPP5D, ABCA7, NCSTN, AKAP11, CRELD2, LTBR, PKD2, GPR107, BTN2A1, PLXNB2, CD47, MAN2A2, IL2RG, TMX3, CCT4, CD84, SLC23A2, PLXND1, TMEM63A, ABCA2, TPP1, MFNG, THBS3, TTC17, ZDHHC23, PLAUR, POFUT2, LRP5, LMAN2, GALNT1, C1orf159, SLC12A9, SIDT2, KIAA0319L, EPDR1, SEMA4D, CD200, RHBDF2, CD46, BTN3A3, YWHAQ, PTBP1, MAN2B2, PTPRD, QSOX2, COL6A1, RSL1D1, TNFRSF14, LMF2, SLC4A2, SCARB1, SLC12A6, ITGA4, PLVAP, PIGG, P2RX1, SLC11A2, PNPLA6, POMT1, SLC12A7, NUP210, ABCC5, ACAA1, ACTN4, CD38, PLOD2, ERLIN1, SLC15A2, LAIR1, TMEM181, DMXL2, NCLN, CD109, DMTF1, TTYH3, EDEM3, TRPV2, CDH5, SLC4A7, ABCC1, PLOD3, MMGT1, IL1RAP, PPIB, CLN3, GNPTAB, TSPAN15, SV2A, MFGE8, ST3GAL4, PTPRG, FCGRT, CD33, GGT5, LEMD2, MYOF, TMEM131, CLTC, YBX1, VDAC2
Column: 12964_2024_1732_MOESM2_ESM.xlsx-Cell_surface_Ph-Table_S3

Paper: PMC11241878 (part 1 of 5)
